Source: Rummagene, which extracts columns of genes from supplementary tables. Genes are given as human symbols even where the study used another organism, and not in the table's order.

Genes (55): POU3F4, CALB1, SLC17A7, DLX1, NR4A2, RARB, SLN, RXRG, TIMP4, ISL1, SIX3, NEUROD2, SATB2, ASCL1, TAC1, EN2, OTX2, PAX6, GPR88, KLHL1, EMX1, PCP2, ZIC4, ZIC2, DLX2, KCNV1, PDYN, DLX6, NTN1, ADRA2A, GPR6, ZNF503, NEUROD6, CBLN1, MEF2C, DLX5, ZIC1, FOXG1, FAT2, TBR1, LHX6, PRDM8, TSHZ3, GSX2, SERTAD4, EOMES, BARHL2, PBX3, SLA, FEZF2, BARHL1, DRD1, GABRA6, DRD2, CYP26A1
Column: 41380_2022_1862_MOESM7_ESM.xlsx-Markers_-_BrainSpan-Genes
Caption: neurons (NeuN+, MAP2+) that express the cortical laminar-specific markers CTIP2 and SATB2 (Supplementary Fig. **1**)  Supplementary Table S1_neurodevelopmental marker genes

Genes (2121): TYMS, CTSH, EDN2, CCDC33, GFRA3, HSPA5, ADORA2A, TMEM218, TNXB, NXPE3, FGF17, NPBWR2, PGBD2, EIF2S2, TCF7, FEN1, EXO5, HTR1E, MYL5, GLI1, TTLL3, PGF, NUDT1, AMT, NCOA5, OXNAD1, PLAAT3, MSANTD2, TPBG, COX18, C16orf82, ARHGAP24, XRCC2, PRELID3B, VSIG8, MDGA1, SPARC, AVIL, FER1L5, KCNMB3, GTF2H4, WDR89, PRKAB2, CA8, DDR2, PCDH10, PDE1C, PLIN5, ACTMAP, AIM2, PER3, NME9, CFAP206, CTSB, LAMP3, NAXE, DUSP19, NWD2, MAP4K1, SFI1, SND1, NRXN1, EXO1, ARHGAP20, UTP6, ZC3H6, INHA, LRRTM1, HDC, CFAP263, SCARA3, F11R, COPA, MCCC1, PPFIA4, GDPD2, IMPA1, IMPA2, ACAP2, ELAVL2, MT-CYB, DIS3L, MED30, TEDC1, EYA2, GRAMD2B, ADAM23, PRMT2IP, MT-ND4L, RASL11B, NR6A1, TCF7L1, PENK, AK4, TPCN2, HNRNPM, MT2A, PTAR1, NPY1R, GINS3, RUSF1, PTPRO, YAF2, SNTG1, TBC1D32, CYP51A1, ERCC6L, GNL3, F5, CCNH, MOCOS, TSNAX, SLC7A11, PIKFYVE, SNAP23, FILIP1, OGG1, SAR1B, GRIN3B, CCDC39, PDIA5, NARS1, E2F1, MICU3, GPR137, PARM1, MVP, CLTRN, DNAJC30, PRSS33, PHGDH, DTL, SEC16A, CYB5D1, CYP2S1, RAD51D, FRMPD1, C2orf92, TSEN54, AUTS2, STX16, COPB1, ZNF660, ARSF, MFSD2A, CYP2C8, SFPQ, RTL8B, ARHGEF39, UNC5B, NUDT12, TEKTIP1, KLHL4, DRC7, TRARG1, EEF2K, DCANP1, PCLAF, SLC16A4, CFAP46, ERV3-1, PLA2R1, TMEM234, KEL, GOLGA7B, RAD51, SMOX, WBP1, SLC9A2, BRICD5, NRL, MAN2B2, SEC24D, SPTLC3, MAOB, CHGA, SRSF3, CDC6, SPC25, TCIRG1, SLC1A5, FAM184B, AKR7L, DIS3, SMARCC2, DRD4, NR4A1, NTNG2, PIEZO2, OPN3, MLC1, PGP, ADGRA2, RGR, BTBD17, SEC13, F12, NIM1K, CEACAM21, MCM4, TRAF1, KCNE1, TRMT11, HSPA9, PNPLA3, TMEM131L, ZBTB7B, RAD9B, ABHD3, MON2, MAP3K15, TMOD4, PMAIP1, SLC44A3, ARIH1, DLX2, KDELR2, PABPC4L, LPIN3, HENMT1, YIF1A, TEX14, MUS81, SEMA6C, ZNF514, SESN2, ARHGAP45, FGFBP3, CACNA1E, SPATA25, CLEC4A, CEBPB, PAK6, BMF, RAB18, PLCE1, TGM1, B3GALT2, ADGRD1, DAW1, TBC1D10A, TMBIM1, CHAF1B, ZMIZ2, UFM1, ADORA2B, SLC6A7, FNDC10, TK1, PUS10, QTRT1, FAM89B, KIRREL3, CHL1, FGGY, ANAPC10, GOLPH3L, KCNIP2, FAM177A1, CDHR1, AOX1, BPNT2, PDE3B, ACAT2, WDHD1, MSRB1, NT5C1A, RNF138, TAS2R20, TMEM229A, SLC3A2, NPEPL1, TEX261, DPH7, SEMA5A, HERC6, CYLD, CHIC1, ZDHHC16, CACNG4, MAST4, EXOC7, SCFD2, RCN1, PLEKHO1, OIP5, SGK1, FABP3, DSCC1, MAPK12, COL9A1, DRAM2, PARP12, MKRN2, JAK3, CCNE2, ABCD1, KHDC3L, RNASEH2A, LIF, PPP1R10, CDC45, LPAR4, BNIPL, LIX1, DNAI4, AP1G2, ADAM11, NDOR1, NPAS4, FGD3, CDKN1A, RAB15, ADAMTS5, SSPN, PLAG1, NAPEPLD, CSRP1, PDGFD, ADAMTS15, SPAG7, SEZ6L, TIFAB, SCN5A, FAAP24, CYCS, EML5, AHNAK, EHD4, RLIM, CIMIP5, ZNF483, AARS1, TPD52, CCDC59, GPR78, DNHD1, DNASE1L2, DBP, LYPD6B, LRRC55, COL4A5, NXPH2, VSTM4, UFSP1, HSD11B2, SPTB, CASP2, SEC23IP, LAMB2, CCDC152, CMTM1, XRCC4, C8orf48, GABRE, KIAA1217, CHST3, NPTX1, ZNF805, CABLES1, NPR2, FAM78A, FJX1, ETV4, RNF112, CENATAC, CEP57, PJA2, STUM, SACK1H, RAD9A, GALNT5, AASS, QRICH2, CRYM, FAM20A, VAMP1, BCL6B, SLC6A16, ZNF449, PCP4L1, PRSS23, CCNL2, PCDHB6, PBXIP1, DYDC2, SPRY4, CSMD3, PCDHB4, TEX15, MAFB, CCNA1, PAX1, PXMP2, FLNC, NECAB1, RRN3, DAB2, RPF2, NIBAN3, ARHGEF37, TMED7, SMIM12, TLE1, PTGR2, TCN2, C19orf33, CARS2, POLN, SRP54, DNAJC10, ADGRG3, NPPA, SLC39A7, NEK5, ZCCHC7, PKM, CLDN6, ATF3, SLCO1B3, GDF11, SFTPA2, TNFRSF19, CLEC2D, DNAAF19, ZSCAN16, SKOR1, AKNA, ETV5, HROB, PSMG4, SCNN1A, FAM81A, TRIM69, SRPRB, CMKLR2, SLC13A4, ZFAND1, ARHGDIG, PABPN1, SLC43A3, CUL7, CD72, C3orf70, ANKS6, NIPAL3, HLA-B, RCOR1, TMPRSS13, TMEM39A, DOCK8, HSD17B10, NR2C2AP, GRIN3A, UBE2C, ZNF425, CIMIP2B, GOT1, TGFB2, HES2, RNPEPL1, SLIT2, FMN1, RAB36, SMYD2, TIAM2, POLA2, MATN1, ANXA11, DOK5, APOBEC4, HRC, EFCC1, CCNB1IP1, TMTC2, HERPUD1, ESYT1, ANKRD29, PLPP4, TMEM41B, TOE1, SLC24A2, EPHA7, ZNF491, CMTM8, GOLT1B, SMAGP, BTBD6, ZMAT3, LBH, GINS1, DERL3, OPA3, PDE6B, DOLK, DDX59, PDHX, FLVCR2, CHRM3, LDLR, MT1X, PRUNE2, UFL1, EZH2, LOXL4, IFRD1, HDAC10, FOXD4, ITPRIPL1, ZIC4, COLEC12, PABPC1L2A, WIPI1, CFI, MYNN, ARF1, TMC2, SLC30A7, EPCIP, HMGCR, TIMM44, CDK15, UNC13C, NR1H3, COPB2, INSM1, ARHGEF6, ANKRD37, DHFR, DPYD, SPATA31H1, CD247, MACIR, MMAB, WDR49, SULT1A1, GREM1, DTHD1, IMPG2, MVK, NOS2, MED12L, PPP2R5C, ZNRD2, NHLRC4, GALNS, POLE, ITGB5, CD6, HSD17B11, DNAJB4, ZNF25, FBXO32, CCNE1, SETD5, TNFSF9, H3-3B, ZDHHC14, COX6B2, NETO2, HILPDA, CHEK1, BLTP3A, CEPT1, EIF4EBP1, CSPG4, MTHFD2, SLC16A13, XRCC3, COQ10B, TYW5, TCERG1, CFAP47, IBTK, ADAMTS18, PKMYT1, TEPSIN, DNAJB11, BGN, CACNA1C, TM9SF3, PSD4, PIR, NECTIN4, TRANK1, ECT2, SLC1A3, SLC25A32, GDF15, SLC35A4, SLC5A6, MC1R, ASPRV1, ATG10, ADPRH, LSS, SLC24A3, GLMP, BICC1, MC4R, GOLGA2, CDC25A, GLRA2, SYN2, MTG1, CFAP68, STC1, GNG11, ABCB1, TTC12, PSMC3IP, PCCB, TDRKH, PPP1R16A, NAA25, TP73, ANKRD36, SH3GLB2, HERC5, IQANK1, H2BC9, NFKBIZ, KLHDC8A, IRF1, CCDC9B, IDI1, LIME1, BORA, ARHGEF10, SNAI1, VCL, DNA2, TOX, MBLAC1, EGFL7, ADAMTS12, SLC36A1, MEIOC, SLC6A13, CCDC171, LAMC2, PLEKHG2, ATAD3C, APOL4, GOSR1, CAPN3, NNAT, TPK1, DNAH11, NTNG1, UVSSA, KCTD9, ZNF804A, SDE2, EDA, SEMA3B, OR7D2, NCR3LG1, CFAP184, PROSER2, FLT4, PIM3, ABCB7, KCNG2, CA4, CENPI, AIMP1, MECR, RUNX1T1, LRRC59, CENPU, MCM2, TMEM35B, FAM111B, IFI30, TMEM97, XKR8, SLC40A1, MUC3A, LRGUK, EIF4B, BPHL, HIC1, MOG, EBP, CRACDL, N4BP2L1, RD3, CTTN, NUTM2A, ZNF841, COMMD4, ZNF771, ARHGAP42, PCSK1, FOXJ1, EPRS1, DGKG, FNTB, PRR19, GABRD, NOVA1, KPNA5, HELB, TMEM255A, CDH20, ACBD7, GRM7, STC2, LNX2, LTN1, TNS2, EPHX1, ADPRHL1, H2AC6, DAXX, BTAF1, DDX25, PIWIL2, NSDHL, ZNF652, EPHA2, SPR, CHAC2, TUT1, UHRF1, TUBA8, SLC32A1, BTN3A2, ATP8B3, CANX, SPPL2C, CREB3L1, TCF19, TOMM20, CCDC87, ZNF235, TVP23B, KDELR3, CTXN1, ARSK, AHRR, CCPG1, GLB1L2, ZNF594, FANCA, LRRC26, POFUT4, SLC30A5, PTGIR, NUPR1, CLIC2, ZNF718, FOXK1, CASQ2, COQ5, FHOD1, CHAT, PIGB, CDH18, CFAP251, HTR2C, SGSM2, SCNN1D, ZFR2, NCEH1, WEE1, SPOCK1, EGFR, AP5B1, CDKN1C, INO80D, SV2C, SLC7A5, PLP1, CCDC57, ITPKA, GBA1, LDLRAD4, USO1, TESK2, ASS1, MMRN1, ZNF552, FSCN2, RIBC1, DENND1C, UBN2, INTS9, BLZF1, AEN, MTHFD1L, NEIL1, CCNT1, HYOU1, BRF2, ODAD4, FILIP1L, EIF1, AKAP3, DNAJC9, SAMD15, XYLB, WDR90, TPBGL, ARSA, KLF9, PARD6B, IL34, FRRS1, CIBAR2, CYP27A1, TRIB3, GMNC, RMI2, PLOD1, BEND3, CARNS1, CCDC13, THAP2, NCCRP1, CFAP410, SCRT2, LMAN1, FGFR2, TANGO2, LPAR6, KANK2, DDIT3, CEP44, TNFRSF10D, GTPBP10, CNTN2, PHC3, CBX2, DNMT1, PGM3, PHLDB3, MLIP, ANKS1B, SLC35E1, TBC1D23, HAUS4, TAF13, GALNT15, NR1D2, NXF1, CCDC190, DCPS, ZBTB37, PDZRN4, CA9, DYRK1B, RARB, TMEM191C, GOSR2, RGMB, PIH1D2, CRX, ALG3, ZNF789, TPI1, FUT3, GAS2L3, DOCK3, DHRS1, MID1IP1, TIRAP, CLK4, TENT5A, GRM4, ZNF583, SAMD11, TIGAR, TMEM191B, MCM10, OLIG3, GPR39, MICA, GLS2, MAPK11, SPIDR, MINDY2, CLSPN, MROH6, HLA-DPA1, IPCEF1, CPZ, DLK2, TRAM1, CXCL13, LACTB2, NR4A2, GOLGA4, INHBE, LATS2, LIN7C, CENPT, ATF5, WDR76, PIK3C2A, DUSP10, TMEM179, ST6GAL1, CARNMT1, GCAT, RETSAT, FREM1, CD248, PSAT1, PEAR1, RNMT, CYBC1, CACNG1, TFPI2, ADAMTS20, CATSPERD, MTCP1, TMEM132D, DEPDC4, CDC42EP1, XPOT, HAUS5, C8orf58, CTSF, RNASEH2C, STK26, SLC7A2, FUT6, SLC25A36, FOS, THOC1, KIFC2, ENO4, C1QL1, EMILIN3, IZUMO4, CDC37L1, FHAD1, APOOL, CRISPLD2, RAPGEF5, PCDH19, SCFD1, LRATD2, VPS9D1, GNRH1, NLRC3, ULBP2, ATP13A4, SNRNP48, TRPM4, PLEKHH3, CHORDC1, ETFBKMT, COG1, MESD, KREMEN2, RMND5A, BBC3, EPS15, ARF4, SLC30A1, POLD1, PAM, RGS11, TK2, HGSNAT, STS, STAP2, RNF207, CPNE6, STAC2, SNCAIP, TGM3, MSMO1, P2RY1, PTGDR2, SYT10, BCL2L14, ANKRD18B, NHLH1, ENHO, SAMHD1, SYTL4, BRIP1, SLC6A11, DHDH, TMEM68, APIP, TTF2, SCN11A, PEX11A, C14orf93, VIPR2, XKR6, C1QTNF12, PDGFRB, PRRT4, RPS6KA1, PRSS36, ANKRD34A, GPR21, FDPS, STN1, AURKC, ARFGEF3, NKAP, PIERCE1, MAT2A, DSC3, HIBCH, STK36, SH2D5, NQO1, EHBP1L1, NKAIN2, DYNC2I2, C14orf132, KLF15, EYA1, ATXN3, GPR107, TEC, SEMA4F, MCM7, PXDNL, UQCC1, AURKA, TBCK, ELMO3, CAMK1, CYGB, PIP5K1C, NT5C2, HMGCLL1, YIPF2, PTRH1, NMD3, POLR1B, CENPB, B3GALT6, ABCA1, QNG1, BRINP1, KCNK6, RNF125, KCNV1, CADPS2, CDR2, TCHP, CHST8, ZNF816, CA5B, ZBTB47, TMEM45A, BNC2, PES1, DUSP6, PABPN1L, EML2, PDCD2L, H1-4, CLCN6, KIF6, WIF1, PTPRC, UBA6, RHBDF2, VASH2, SLC12A9, SPAG8, CTSA, DCAF13, MAP3K19, HOOK1, NEK10, POSTN, MUSK, TONSL, PKD1L2, SPRYD7, SCML1, MFSD1, TRAPPC6A, MT1F, EFHC1, PGCKA1, ZNF215, ADPRM, UCP3, KLHL24, POLR3D, MT-ATP6, WNT8B, SIPA1, GDF5, ZNF598, BLACAT1, PDE5A, CFAP107, TBCD, HSD17B12, MAT1A, SLC5A3, KCNIP1, CLEC18B, XPNPEP3, THTPA, CUBN, SELENOI, ADAMTS10, SPRY2, LSMEM1, FDXR, KCNMB1, SRSF2, DISP3, MPP2, GOLGA3, LDHD, CRABP2, ARCN1, DHRS4, NDFIP2, GP6, MCM6, GINS4, NMRK2, ADI1, NLN, INSIG1, AMIGO3, TCF15, STT3A, MYO5C, RECQL4, WDR77, ZNF556, ZNF385C, ESCO2, EIF2A, AFAP1L1, HS3ST2, SLC31A1, ORC1, MAGEH1, PABPC1L, ARHGAP19, FHDC1, MLXIPL, PIGQ, SMIM5, TCP10L, SYNM, TRIM25, ALG2, LRIF1, DNAH14, YIPF6, GRPEL2, C1S, PLAU, CLN3, RSL24D1, CLDN1, COL9A3, ADAMTSL5, MAGEF1, NUTM2B, APOE, PRICKLE4, PRELP, ASNS, KALRN, DUSP5, ME1, TINCR, LCMT2, NFXL1, ALG11, FLACC1, SFXN2, LHFPL6, COL2A1, MST1R, ID2, HAT1, GPR22, SCD, LACC1, ABLIM3, WWTR1, RIBC2, STK32B, RFK, H2AC25, KCNK2, LMO2, MYB, RRBP1, UFSP2, CCM2L, GPT2, CCDC177, HMGB2, ACTA2, LOXL2, TEDC2, NCAN, BDKRB2, CEP20, XBP1, CCNJL, H3C10, EHD2, CLDN16, TREX1, ZNF345, CELF5, HAP1, CCDC146, SLC7A1, TNFRSF13C, ZNF367, IQCN, SERP1, IDNK, NOS3, ARMCX5, NYAP2, COL12A1, GRIN1, UBTF, CHST6, CHRNB2, RCAN2, SOST, VASH1, PABPC3, CCDC7, PFKFB3, ASAH2, NUTM2D, SHISA6, SOX8, DNAJB9, SCN4B, YES1, MISO1, PLAUR, MTTP, KCTD17, C1QL3, PTCH2, SCOC, ACOX2, PRMT6, FAP, ABCC5, TRIQK, TP53I3, PAQR4, TRMT10A, SKIDA1, SMCO3, ARL5B, TIE1, RXRG, ICAM5, AKAP19, RESP18, MCOLN1, SPDEF, PTPRT, ANKRD35, PLSCR1, POLA1, NEK2, MCM3, ZGLP1, CDKL2, CEP162, REM2, RRAS, ZNF852, H1-3, MCM5, IL33, ZNF680, UHMK1, BEST4, C21orf58, CLDN19, EFCAB5, GINS2, KIF24, H1-2, KCNH3, TGDS, EXTL1, ACSL3, RASGEF1B, TENT5B, TSPEAR, SEC23A, BIK, ALKBH7, SLC17A9, INPP5D, GFPT1, BNIP1, CDCA7, CES4A, METRN, AGO3, KANK3, GZF1, SLFNL1, RTL9, RAB42, DIO2, LONP1, CNTNAP4, RASEF, RAB5A, C2, CATSPERE, PAPPA, ANKRD18A, EIF4E1B, FRAT1, AIF1, PRTFDC1, RBM3, ZNF112, ADAMTS13, NUS1, DCLRE1B, MANF, PPP1R15B, ARID3C, SPINK5, GRM3, TMF1, GPCPD1, CDH24, TRUB1, FGF11, VWA3A, ZNF608, HSPB8, BRME1, CLN6, FAM228B, GPR35, DRC3, CNTN5, HNRNPA2B1, ANGPTL1, RBM33, BLTP3B, RHOBTB2, METTL25, SEC31B, ULBP1, GALNT12, RAD54L, STRIP2, POFUT2, ALG10B, PRSS8, FRMPD2, PNO1, HMMR, ANKLE1, RSPH1, GMNN, LPP, NMB, PHLDA2, STXBP3, SLC35E4, ABHD15, PLCB2, CRHR1, EME2, NAGPA, CHST14, ZWINT, LOXHD1, CTBS, TMEM106B, ADAMTS3, ACTB, RGS16, MSRB3, PCDH11X, KCNAB3, TKTL1, HTR2A, EMB, CACNA2D3, CHRNA2, CALU, SGCD, CFAP141, SELENBP1, KHDRBS3, BMP1, AEBP2, CCND1, MTUS2, DPY19L3, KLHDC9, WDR45B, TMEM255B, SATB2, JMY, EIF2B2, BLM, AMY2B, ISL2, SLC4A4, NCAPH2, TAC3, FSCN3, CFAP126, SERPINI2, NEDD4, MNMIP1, GJB7, DOCK10, ANKHD1, LRATD1, ELAC1, ISOC2, DRAM1, NAMPT, SLC37A2, BTG3, HINT3, C1orf52, HSP90B1, GNL2, ARHGAP31, CIART, PRKCQ, TMEM263, ITGA7, LRRC24, GIGYF1, DNAJC3, ATE1, SHC2, GALNT16, NRGN, SCAI, TMT1A, FOSL1, SAMD14, PER1, FIRRM, TFAP2E, MYBL2, MYOM1, NTS, PXDC1, FBXW12, MUC1, GPRIN2, C1orf56, VCAM1, LANCL2, FUT5, PNPLA7, CENPM, SAT1, FAS, IQCB1, FOXO1, LTBP3, OTOF, ZFP36, NEK7, ARMH3, NCK1, FSTL4, PRSS35, CTH, FOXRED2, MYLK4, LUC7L3, DMGDH, MGAT4C, CFAP44, SEZ6, PCSK2, DGKH, TMED3, SLC35G1, NRBP2, CNN1, CCDC71L, LIG3, HK2, PRRC1, AKNAD1, ZRSR2, RPH3A, SLC15A2, ZNF460, BAMBI, LRRTM3, SOX10, MMP11, PFKFB4, ZNF736, ZNF311, THSD7B, TMEM86A, SPHK1, CYP4V2, CHST10, ACTL6B, DSN1, DHRS4L2, PCK2, SLC28A3, TMA16, SLC22A31, TSPOAP1, PAQR6, ABCA4, DPH6, PRDM8, CSPG5, SHLD1, SLC16A7, TRIM38, TET1, RFWD3, ACADM, CLDN2, SLC10A4, CDH6, SLC16A3, LIMD2, KCNA1, DPY19L2, CALHM2, KCNH4, CDH12, SLC43A1, NELL1, RBL1, NKPD1, EIF4EBP2, BCAT1, FAR1, PASK, C1QTNF2, YKT6, SHMT1, GAL3ST4, SVEP1, DPF3, SCML4, IKBKE, DBNL, STK38, MST1, TIPRL, C6orf163, DIPK1C, GPR88, BEX5, VSX2, PNPO, SLC4A3, THOC3, TCP11, ELOVL5, SEMA3E, CCDC62, JDP2, DNAI3, DTX3L, TSEN15, HEG1, SAXO2, CCDC74B, CDH1, FOSB, ARHGEF33, CEBPG, IFT22, CCDC61, TLL1, B4GALNT1, MVD, WNT2B, PPM1K, DCDC2, TUBA4B, PLEKHA4, C16orf96, ATF4, COQ8A, UBXN10, COL22A1, PLK1, GSS, SSUH2, EXPH5, EGLN3, CFAP100, FAM120AOS, HGFAC, CACNA1G, SLC19A1, ZNF782, MT-ND5, PLIN4, ONECUT2, CDC42EP2, FBN2, DOK3, ARMH1, FBXO15, TMEM132B, YBX3, PER2, OSBP, NEFM, CNIH2, P3H2, WDR45, MAEL, PCDH8, SEC31A, THAP9, TMEM74B, MYL6, HNRNPCL2, FDFT1, PCNA, CCDC9, CXorf38, CENPN, ARFGAP3, ST8SIA5, PANK3, TRPC4, TH, ALDH1L2, KCNJ13, BTLA, DLEC1, ZNF474, CFAP74, MORF4L2, UGDH, EFEMP1, ACSL4, ZFPL1, SLC35D2, H3-5, FUOM, CPT1A, MXD1, MECOM, FLRT3, RHEBL1, PCYT2, ENTPD8, SLC9A5, PPP1R17, TGFB3, TNC, TMEM225B, DEPDC7, KLHL35, KCNH1, KIAA0319, RBM11, ARRB1, SEMA3D, ROM1, IFT70A, DNAJC25, SLC36A4, ARMC3, MDH1B, LPL, VEPH1, MCHR1, BST2, PJVK, TFRC, BRCA1, SUGCT, PRR29, NUP85, VARS2, FKBP4, TMEM145, DIRAS3, VWA1, SLC60A1, ENPP5, INO80B, TRIM66, ZNF37A, CABLES2, NADK2, SPTY2D1, CDH3, E2F2, MCM9, GOLGA6C, C2orf72, BRI3BP, IKZF5, CFAP73, TAF1D, NES, PRND, PTN, MTF2, CCDC122, CMTM7, SELENOS, CHD5, ALPK3, TARS1, CCNG1, SLC7A9, PMM2, SPTBN5, ADAMTS19, YARS1, HSD17B7, TUBA4A, NREP, ZSWIM5, UCN2, COPG1, SLC39A12, DLX1, LRRC45, ATP1A2, GRIK2, XKR9, HBP1, NPHP1, DPP4, RASSF7, BOK, ENPP2, MMP24, MRPL54, MZT1, TYSND1, SEC24A, ESR2, PTRHD1, RASL11A, CILP, MORN5, KCNQ5, RIPPLY3, TRMT9B, AKR1C3, MCEE, COPS2, KAT2A, GLYATL2, MYLK3, CCDC142, AMDHD2, CNTNAP5, CHAC1, CD101, CCDC186, WNT11, SOCS3, DGKK, DUSP2, YBX2, ALDH1A2, ITIH4, CHRNA3, RALGAPA2, TMEM106C, ZNF69, FAM8A1, PDXDC1, AMH, ENO1, NPM1, NPTX2, KIAA1614, ZNF688, SEMA3C, RUMY2, VSTM2B, RRAGB, KCNK10, ANPEP, VSTM2A, SNX22, DENND3, MAP9, C3orf62, TRAIP, COL24A1, AFAP1L2, MTMR8, MRPL2, UNG, STOX1, EIF5A2, PLPP5, COPG2, IFITM2, GPNMB, WDR6, SYCP2, EBF3, AZU1, FIGNL1, GPR135, KAZALD1, SPACA6, TATDN2, PLCD1, EPOP, SYNE3, COL11A1, SLC25A20, SPMIP8, PDIA2, SUCLG2, ZBBX, GLRA3, RIPK1, CFAP52, OVGP1, FBXO8, KLHL41, NCLN, FNDC5, SC5D, PYY, ADAM8, GNMT, CFP, THBS4, SLC9A9, SELENOM, RAB33A, DCT, GPR37, TRAF6, NDE1, IGF2, DHCR7, F8, CYP39A1, QPCTL, ZNF589, NPC1L1, PMP2, PYCR1, ZNF121, ZNF605, LTC4S, SNAPC3, TTLL10, VAV3, PPM1J, C1QTNF6, EGR2, SPAAR, EBF1, STARD4, ANKRD66, BRAT1, GOLGA5, SPATA6, INTU, CORO1A, SLC35F3, ARHGEF10L, MT-ND4, TTC39B, GPR153, PWP2, TMEM63A, SRPRA, ITGB4, TNFRSF11B, HABP4, IL11RA, ZC3H12D, FBXL6, ADHFE1, WNT3, CCR6, GPC3, IL15, EFS, CREM, PLA2G3, RHOJ, CENPO, ARHGAP27, MVB12A, FASN, SLC61A1, DENND6B, ECE2, GRM5, RTP1, SELENOW, NNMT, CYB5D2, TNFRSF10A, YJEFN3, TBC1D15, FRZB, ELK4, COG6, TNFAIP2, CAMKK2, HMGCS1, BET1, TCHH, LYSMD4, RIIAD1, GTF3A, NOTUM, SUCO, COL7A1, BCL2L15, TGFB1I1, EFNB2, GRM8, TAFA1, TIMP3, MRI1, NUDT21, TEKT4, DNAH10, BAIAP2L1, PDE4C, EVC, TAS1R3, RRM2B, RSPH4A, FBXO2, SLC2A1, NANS, FBN1, LTBP1, PTBP3, NUFIP2, ARL1, GARIN1A, NIBAN1, KITLG, TYMP, PPP1R14A, PYCR3, RHOF, MT-CO3, PIGL, ADM, NAPG, CFAP57, MTX3, NME5, HSD17B14, CATSPERG, TSNAXIP1, ADRA1B, PLVAP, FYB2, COMMD7, FAM169A, HYAL3, ALDH1L1, SLC27A6, SCUBE3, STX5, DORIP1, NPC1, SATL1, ZNF135, CCDC110, NPW, C1orf162, SLC38A7, KCNS2, ANP32E, SGCG, SGPP1, NOB1, KLHDC10, C6orf52, DNAAF8, TRIM45, ASF1B, SPATA33, SHANK1, DAAM2, PRR11, TUBE1, RFC2, SLC4A7, TEX22, SHMT2, SKP2, ANKRA2, MAP3K2, UNC5D, CALR, PPP1R13L, SPEF2, DDI2, FUS, C2CD4C, RINT1, TSPAN19, TMEM74, MATN2, NEK11, CDHR3, KICS2, CREB3L4, SELENOK, PPAT, POLE2, NOP53, LRRC56, EIF2AK3, CFAP90, SULF1, ELL2, PTH2, EPHB6, RHCE, ZC3H12B, B4GALT4, NRN1, MOB1B, C11orf87, GPR149, ARSG, CHAF1A, LOXL1, KCNK9, PIK3IP1, DUSP18, CHMP2A, PDE3A, CARS1, RBM4B, CILP2, MAGI2, KNTC1, MAN1A1, TMEM80, CXCR4, KLHL1, SQLE, TESMIN, CNTN4, TMEM38B, PEPD, ADM2, MS4A6A, DGCR8, KCNK12, COG3, HSD17B8, MED10, HPX, ACBD3, PTGDS, RFC5, CARD9, TMEM102, CPVL, DDB2, ABCC8, CTSV, ZBED11, STYX, RRM2, CCNB3, CDK2, SARM1, SYT2, NASP, SMIM14, RPE65, SYPL2, LRRC4, SPMIP6, DRC9, ATP6V1B1, GAN, SLC25A10, ANO4, CEMIP, LRRC10B, RAB3GAP2, CIB1, FSIP2
Column: 41380_2022_1862_MOESM11_ESM.csv--Gene_name
Caption: and clustered distinctly from controls (Fig. 3a; Supplementary Fig. 3a, b; and Supplementary Table **5**)  Supplementary Table S5_RNAseq

Paper: PMC10208963
